Paper: PMC4209712
Source: Rummagene, which extracts columns of genes from supplementary tables. Genes are given as human symbols even where the study used another organism, and not in the table's order.

Column: v1.xml-Table_3-Cell_surface_protein
Genes (7): FLT3, ICAM1, ALCAM, MCAM, ERBB2, CD44, EGFR
